Paper: PMC9041867
Gene lists read by software from the paper's tables and supplementary files (Rummagene). Names were converted to human gene symbols, whatever the organism studied; row order is not kept.

Column: pcbi.1010028.s005.xlsx-Sheet1-peaBrain; pcbi.1010028.s005.xlsx-Sheet1-ElasticNet; pcbi.1010028.s005.xlsx-Sheet1-GCTA
Caption: **S5 Table**  Performance metrics (confidence and point estimates for cv-r2 from both classes of models) and estimated GCTA heritability for all genes with significant heritability (GCTA p < 0.01).(XLSX)  Click here for additional data file
Genes (764): ECM2 GPRIN3 PTBP3 CYP2B6 PIH1D1 ARL17B SRD5A3 ZFP30 WDR18 ZNF589 C1QL3 ZNHIT6 RAB24 COPG2 HLA-DQA2 CCDC14 SLC35E2B NBPF20 ARL11 NUPR2 BRD9 MRPL28 ITPRIPL1 CRAT MRI1 IFI27L2 SLC2A11 ARHGEF19 NMRAL1 NDUFAF1 TBC1D2B PEX5 CPA4 SNX16 HLA-A DAP HLA-F GTPBP8 STAT6 ZP3 NDUFS5 HSD17B12 TIMM10 NBPF3 CAV2 KIAA0753 TSHZ1 LIPI SMIM8 UNC45A FLVCR1 S100A11 CEP192 TTC38 PPA2 IQCB1 CCDC183 SLC4A1AP LIAT1 AP4M1 STK25 GTF2H2 AMPH GPR22 TMEM121 ZNF565 SPECC1 RYR1 ICA1 CLTCL1 WARS2 HSD17B1 C20orf96 ORMDL3 TRIM9 NUTM2E CEP41 EIF2B2 PEX6 EEF1AKMT1 PDCD6IP GCAT TMEM204 THBS4 CCHCR1 PDE8B LAMC1 LRRC75A ANKDD1A WASHC2A SPRYD4 TMEM38B UAP1 DNAJC22 TPGS2 METTL18 CLHC1 ZNF45 TNFRSF13C VKORC1L1 TLCD2 ZNF780A CD151 YWHAG GGN HIGD2A SRPK2 CCZ1 APOLD1 TMEM156 RALB NUDT13 DRICH1 MRPS7 ETV3L SCAMP2 PRKD2 ENTPD5 LCN8 DNAH6 ARHGEF35 SERPINB8 OGFOD2 CRLF3 ADAM15 PFN4 C17orf67 ZNF391 GNAL ARPP19 CHCHD2 KIF16B ATP6V1E2 FASTKD4 ZNF322 NNT ARL14EP ZNF266 GOLGA8N POMZP3 QRICH2 FTCDNL1 RPL36AL ESRP2 SLC6A16 LAPTM4B PELI2 ZCCHC4 TTC34 CYP4V2 BORCS7 FAM174B MEI1 NUDT12 PMM1 PIGH SFXN3 NUDT2 SPTLC2 PIGQ SPATA24 TBC1D4 ZSCAN23 TRMT61B SPATA45 RAMAC PTGER4 DGAT1 CDRT15 IFT57 EVI2A DHX58 TPH1 THAP5 ARPC1B GTF2IRD2 MTHFSD VPS37C SLC22A5 KIAA0825 PDHX AIMP1 ZNF573 PKHD1L1 CDK11B MRE11 FCHO2 NDUFA10 YBEY XRRA1 HSD17B8 NT5C3B ZNF534 POR NTN5 NELFCD TMEM38A ZSWIM3 GIMAP7 TPTE2 HLA-DQB2 RAB23 PDCD6 ORC4 ZNF502 EMC8 TSGA10 NBEAL2 DFFB NPFFR1 MRPL21 PLPP6 XKR9 TTC24 SIRAL2 TMTC4 GRIA2 SYCE3 TNNI3K POLR1H IRAK1BP1 APOL4 MFSD6 PLEKHA8 CLIC4 UGT3A2 SERF1A VAPB ANKRD27 ACCS TRIP4 DNAJC15 ZC2HC1A CAPG FSTL5 ITIH4 CFAP251 MSH4 IFT38 PCGF3 CGNL1 NPIPA5 LRRC37A2 HLA-DRB1 C2orf69 POU5F1 FAM86B1 HEATR6 PGM2L1 ULK4 PGCKA1 C4B DPF3 SAMD10 EIF2AK1 BOLL WDR27 TAF1C ZNF276 SPATA20 HACD4 KANSL1 RNF114 PLEKHA5 TSG101 TMEM106A ACTA2 MGMT PILRB C1QTNF4 GSTO1 SYNGR1 GLG1 HRK MPHOSPH6 MINDY4 TYW1 NPIPB4 LEKR1 ZNF793 DISP3 WDR41 PCDH9 COG5 GUCA1B DNAJB11 RGPD8 NME6 DPY19L2 SAAL1 STPG2 TSKS SLC25A15 NADSYN1 SPATC1L ZNF561 L1TD1 NUDT7 TOR1B PRAM1 OTUB2 NT5DC3 NOTCH4 CRYBG1 GOSR2 C16orf96 PRPF6 ACAD9 ARL16 TPCN2 PTGR1 MTARC2 NMNAT3 LRRIQ3 ALKBH3 HHIPL1 HIBADH SAXO2 PHYH TAS2R20 NSA2 LYRM2 TREML4 DUS3L ABCD2 AFG2B PRB2 SLC28A2 TGM5 GPATCH1 C11orf21 FASTKD2 GIMAP5 ZNF772 SLC25A41 GIMAP4 LRRC37A OR7D2 S100A13 HCN2 MXRA7 CYREN ZNF154 INPP5D TAB1 RPS26 TAF1B NMRK1 ATP6V1E1 ZNF585B WHRN LRRC19 PNMA8A TSTD1 BCR CUEDC2 GATC RMI2 RBM23 PALD1 REELD1 WFDC3 IARS1 ECM1 SLC5A11 CPTP GBP3 TCP11L1 CYP4Z1 ALDH8A1 ATG7 TRIM4 AARSD1 KAT8 ZNF680 ARRB2 FAM167A ERAP1 SH2D6 HNRNPA1L2 SUPT3H TMED5 AHCY ABT1 IGHMBP2 SP110 ABHD6 METTL27 TIFA EIF3E GLIPR1L2 PPIL3 SMN2 GPLD1 GUCA1A FOXRED1 SGSH FBXL2 DCTN5 UBXN2B L3HYPDH ZBTB14 SLFN5 ADAMDEC1 ZDHHC24 ATG4B GABARAPL1 SLC50A1 CROCC KATNAL1 MROH6 KIF13A SCD5 THEM6 DCAF4 LZIC ZNF774 NSMCE1 LIPT1 PAPOLB AXDND1 NME7 BAK1 PPT1 FAM161B ATP23 SDSL ATP6V0E2 STX4 CCDC74B NBPF1 NPIPB15 CAV1 RIBC2 VTI1B PNPT1 CCDC126 SNX32 IFT88 AK9 HSPB2 LDLR MTRF1L AKIP1 KLRB1 EFHB MTA3 TOP1MT FTSJ3 SERPINB10 TTC27 PCSK4 DDX59 HLA-DQB1 ADARB1 CCDC146 C1orf115 FBXO33 GLT8D1 NPLOC4 NUTM2A MIF TRIM63 PPIE HLA-DQA1 LRRC45 CIAO1 UPK3B ATP6V1B1 TP53I13 STIM2 SMDT1 AZIN2 HPS1 TRIM47 SMN1 SFMBT2 DNAJC21 ARHGAP27 HLA-DRB5 LMBR1 PPIP5K2 ERAP2 LMF1 ARL17A SAXO1 POFUT3 VPS53 NR2F6 GARIN1B MYBL2 NLRC4 ATE1 ENPEP HSH2D CATSPER2 HLCS ANAPC13 ZNG1A IL17C PITPNM3 LDHC LOC400499 TMEM232 DMXL2 GSN PARVG WWP2 AKAP3 CHURC1 TMEM167B ZNF587B CLDN15 TMC2 UPK3BL1 DNLZ PDZD8 STOX1 LILRB2 POLR2J2 MARVELD3 CMPK1 CDK10 S100A3 DNASE1L3 SORCS3 EEF1AKMT2 BTN3A2 SOX5 DRC1 PNRC2 KNOP1 RBMS2 CTSS ACSS1 RNF185 GGCX MADD NQO2 CENPQ FAM153A PRR4 SLFN12 NSUN4 B9D1 SHANK2 ASAH2 EAF2 PRMT7 NOSTRIN ACAP1 CARS2 DGKQ VAC14 ALDH3A2 B3GALNT2 SP140 FIGNL1 NPRL3 DHX32 ERGIC2 ACSM1 SLC27A5 ALDH5A1 SMIM17 FAM228B MRPL14 TRIB2 MBLAC1 BBS2 AXIN2 ZNF219 EML4 HEPHL1 ZNF736 UBA6 MZT2A UGT2B17 ZNF165 TIMM10B MTFP1 ANKRD45 C1orf216 SYNGR3 GYPE ZNF586 SELE TUBGCP4 ACOT1 RWDD3 PKDREJ SLC7A4 C6orf120 ATG10 NLRP2 MYRFL ATP13A3 SLC9A3 EMB ZDHHC11B AHI1 CDHR5 SPSB2 DCXR NAAA MYOM2 RRP8 RPS23 DPH6 LARP1B ZNF84 C4orf33 XRCC4 HEATR1 TAS1R3 JAM3 CPSF1 ZSCAN2 CPAP CCT6B ENTPD1 GXYLT1 FAHD1 B4GALNT3 CASKIN2 GATB EPOR RMND1 ZC3H3 SLC26A6 OGDHL LRRK1 MILR1 CCDC6 PROCR TMEM200A SETD9 SPP1 ARL4D RBM43 ZNF98 EIF3C CALHM6 P2RX5 NOMO3 RGS19 MCM8 HLA-C CPNE1 METTL2B NUTM2B NIPAL2 FAAH C8orf58 ATP13A4 FCER2 ECHDC2 TEN1 MYO5A ASAH2B NPIPB9 CRYBB2 EFHD1 COQ6 C1orf198 PEAK3 AP3S2 SLC25A39 C4A TACR2 MRPL54 RHD NUDT9 C11orf16 SRMS CLEC18A CRCP DRC11 TENT4A ST8SIA1 CDIP1 SLC4A8 CHIA SHISAL2A PHC2 CCT8 OVOL1 TUBB6 AGAP4 NUS1 TTLL4 TESC CCDC32 TAS2R43 RRN3 PLEKHS1 PLGLB1 VPS37A TRAPPC4 TSPAN32 PSTPIP1 ENDOG THAP11 DRC8 DNASE1 ZNF713 MICA PYROXD1 RNF8 HSF2BP DSTN SMPD2 FLYWCH1 HDDC2 ANTKMT ZNF335 BICD1 TEF FBLN5 NPIPA1 LRRC23 MYCBPAP NUCB2 KLF1 MUC15 DYNC1I2 TTC23 EMC2 RNF14 IFTAP CLASP1 CDC16 NDUFS1 CD27 NAPRT MB21D2 ZNF492 CYP2D6 STARD5 GDPGP1 USP48 C17orf107 SH2B3 TBKBP1 GNA12 SPRED2 SNX21 ZNF605 CDCA7L MMUT SPA17 ZNG1C FAM53A PLA2G4C RPSA HSDL2 NTAQ1 PRDX2 NTPCR ZNF79 SIRT4 CPT1B SNUPN CABYR
